Paper: PMC5022184
Gene lists read by software from the paper's tables and supplementary files (Rummagene). Names were converted to human gene symbols, whatever the organism studied; row order is not kept.

Column: bcj201675a.nxml--Unnamed_7
Genes (6): SF3B1, MPL, TET2, SH2B3, CBL, NDP
